Paper: PMC3815023
Source: Rummagene, which extracts columns of genes from supplementary tables. Genes are given as human symbols even where the study used another organism, and not in the table's order.

Column: pone.0078896.s008.xls-Human_9606-G_symbol
Caption: **Table S1**  Information on Human DPGs.(XLS)  Click here for additional data file
Genes (835): AAGAB, AAMP, AARSD1, ABCB9, ABCG5, ABHD17B, ACAP3, ACD, ACIN1, ACOT8, ACOX1, ACOX3, ACP2, ACTMAP, ACTR3C, ADAMTS4, ADAT2, AGPAT1, AIDA, AK8, AK9, AKAP3, AKR7A2, AKT1S1, ALDH6A1, ALG12, ALG2, ALG3, ALKBH1, ALKBH4, ALYREF, ANAPC10, ANAPC13, ANAPC2, ANKMY2, ANKRA2, ANKRD13C, ANKRD18A, ANKRD27, ANKS3, AP3M1, AP4B1, APBA3, APBB3, APH1A, APIP, APOO, ARFIP2, ARFRP1, ARHGAP1, ARHGAP9, ARL16, ARL3, ARPC5, ASCC1, ASTE1, ATAD2B, ATG12, ATG3, ATG9A, ATP5F1A, ATP5MK, ATP5PD, ATP5PF, ATP6V1D, ATP6V1E2, ATP6V1G2, ATPAF2, ATPSCKMT, AUP1, AURKA, AZI2, BAD, BAG5, BAP1, BBIP1, BCAP31, BLVRB, BOLA2, BOLA2B, BORCS8, BRAP, BRCA1, BRD8, BRD9, BRME1, C11orf21, C11orf68, C11orf71, C17orf67, C19orf47, C19orf73, C21orf58, C22orf23, C2CD3, C2orf76, C4orf36, C4orf46, C6orf52, C9orf78, CAGE1, CALR3, CASKIN2, CASP3, CBLN3, CCDC121, CCDC127, CCDC142, CCDC163, CCDC191, CCDC38, CCDC47, CCDC51, CCDC59, CCDC78, CCDC87, CCDC92, CCHCR1, CCR10, CCT3, CCT6B, CDC25C, CDC26, CDCA3, CDCA5, CDNF, CEBPZ, CENPL, CEP104, CEP19, CEP290, CEP76, CEP89, CERT1, CETN2, CFAP119, CFAP184, CFAP210, CFAP97, CHCHD4, CHDH, CHEK2, CHMP1A, CHPF, CHTF8, CIAO2B, CIAPIN1, CIDEB, CINP, CIRSR, CISH, CLDN6, CLHC1, CMC2, CNOT7, CNPPD1, CNR2, COA3, COA5, COG4, COG8, COL4A1, COL4A4, COPA, COPE, COQ8B, COX11, COX15, CPEB3, CPVL, CRAT, CRYZ, CRYZL1, CSAD, CT45A6, CTDNEP1, CXCL16, CYB561A3, CYB5R5, CYGB, CYP39A1, DCAF16, DCAKD, DCDC1, DCLRE1A, DCST2, DCUN1D2, DCUN1D3, DDB1, DDX24, DDX28, DDX31, DDX5, DDX51, DDX54, DEAF1, DEPDC4, DERL2, DESI1, DHFR, DHFR2, DHRS1, DHX29, DHX57, DIS3, DLG4, DMGDH, DNAH3, DNAI4, DNAI7, DNAJC30, DNASE1L1, DOLK, DPAGT1, DPM1, DRAM2, DROSHA, DST, DUOX2, DUOXA1, DUSP15, DXO, DYNLT2, DZANK1, EARS2, EBNA1BP2, ECD, EFTUD2, EIF1AD, EIF2B1, EIF2B4, EIF3H, ELP1, EMC1, EMC7, EMC8, EML3, ENKD1, ENKUR, ENTPD5, ENTR1, EPM2AIP1, ERCC8, ERG28, ERH, ERI2, ERP44, EXD1, EXD3, EXOC8, EXOSC1, EXOSC5, FAF1, FAM114A2, FAM161B, FAM219A, FAM221B, FAM76B, FANCB, FASTKD3, FAU, FBXL6, FBXO15, FBXO2, FBXO48, FBXW5, FERRY3, FGD6, FIZ1, FKBP15, FKBP3, FOXL2, FOXM1, FSAF1, FTSJ3, FUT1, GAK, GALNS, GARIN5A, GART, GBA2, GDAP2, GDF9, GFM2, GGA3, GIN1, GLA, GLB1L, GLMN, GLOD4, GLT8D1, GLYR1, GNG5, GNL1, GOLGA2, GON7, GORASP1, GPANK1, GPATCH2, GPBP1L1, GPC2, GPN3, GTF3C1, GTPBP2, GUCD1, GYS1, H2AC1, H2AC14, H2AC15, H2AC17, H2AC25, H2AC7, H2BC11, H2BC12, H2BC13, H2BC21, H2BW1, HACL1, HADHA, HAGH, HARBI1, HARS1, HCFC1R1, HDAC3, HDLBP, HEATR5B, HECTD3, HELQ, HIGD2B, HIRA, HIRIP3, HMGN5, HNRNPA2B1, HNRNPDL, HNRNPK, HNRNPUL2, HPS5, HSDL1, HSF2BP, HSP90AA1, HSPA1L, HSPBAP1, HSPD1, HYCC2, IDI1, IFT20, IFT25, IFT80, IKBIP, IKZF5, IMMP1L, IMP3, INCA1, INTS11, INTS12, INTS13, INTS7, IQCB1, IRF3, IRGQ, IRX2, ISG20L2, ITFG1, ITGB1BP1, ITGB3BP, JMJD4, JMJD6, KBTBD3, KCTD10, KCTD19, KCTD21, KCTD9, KIAA0319L, KIAA0753, KIAA0825, KIAA1143, KIF18A, KIF9, KIN, KLLN, KRIT1, KRTCAP2, KYAT1, L3HYPDH, LACTB2, LCMT2, LIG1, LIG4, LINS1, LMBRD2, LMF2, LMNTD2, LNX2, LONP1, LOXL3, LPXN, LRRC40, LRRC41, LRRC57, LRRIQ3, LSM1, LSM7, LYAR, LYPD4, LYSMD1, LZIC, MAGEA12, MAN2B1, MARF1, MATCAP2, MBD4, MBOAT7, MBTD1, MCEE, MCM7, MDH1B, MEA1, MED19, MED20, MED22, MED31, METTL1, METTL18, METTL4, METTL6, METTL8, MFSD8, MICOS13, MINDY1, MIX23, MMAB, MMS19, MMUT, MOAP1, MOB3A, MORN1, MPC2, MPLKIP, MRE11, MRGPRG, MRM2, MROH8, MRPL10, MRPL13, MRPL14, MRPL2, MRPL21, MRPL27, MRPL43, MRPL46, MRPL47, MRPL50, MRPL51, MRPS27, MRPS34, MST1, MTCP1, MTERF3, MTHFR, MUTYH, MYO19, MYO9A, MZT1, NAA38, NAA50, NAIF1, NAP1L3, NAT9, NCAPD3, NDUFA2, NDUFA7, NDUFA8, NDUFB1, NDUFB11, NDUFS1, NEDD8, NELFE, NEURL2, NFKBID, NFS1, NLRP11, NLRP7, NME7, NMRK1, NOL8, NOL9, NOP10, NOP14, NOP16, NOSIP, NPAT, NPC2, NPRL2, NRL, NSL1, NSUN2, NTHL1, NUDCD1, NUDCD2, NUDT21, NUDT5, NUDT6, NUFIP1, NUMA1, NUP62, NUP62CL, NUP88, NUP98, OARD1, OBSL1, ODAD3, OGFOD3, OIP5, ORC1, OSBPL10, OSGEP, OXLD1, P3H4, PAF1, PAFAH1B3, PARP9, PASK, PAX3, PAXBP1, PBLD, PCED1A, PCID2, PCNA, PCSK4, PCSK7, PDAP1, PDCD10, PDZD11, PDZD7, PECR, PEX1, PEX11A, PFN4, PGAP4, PGM3, PHF5A, PIERCE1, PIGF, PIGN, PIGP, PIH1D2, PLAG1, PLAGL2, PLCZ1, PLEKHJ1, PLOD3, PMEL, PMS2, PNPLA7, POGLUT2, POLE3, POLR1A, POLR2I, POLR3C, POLR3GL, POLR3K, POMT2, PPAT, PPIL3, PPIL6, PPP1R10, PPP1R3D, PPP2R3C, PREPL, PRKDC, PRKN, PRKRA, PROSER1, PRPF40A, PSD, PSMA1, PSMA2, PSMD10, PSME2, PSPH, PTRHD1, PURG, PUS10, PUS7L, PXT1, PYY, RAB24, RAB2B, RABL3, RAD21, RANBP10, RARS2, RBM18, RCHY1, RECQL, RETREG3, RETSAT, RFNG, RGS19, RHBDD3, RHOA, RIDA, RMND1, RNF113A, RNF166, RNF170, RNF25, RPGRIP1L, RPL12, RPL36AL, RPL4, RPL7, RPL9, RPS25, RPUSD1, RPUSD4, RRP8, RRP9, RSRC2, RTN4IP1, RWDD4, RXRB, S100A13, SAFB2, SARNP, SARS2, SASS6, SCLT1, SCO1, SDF2, SDF4, SEC22C, SERAC1, SERINC4, SERP1, SESN1, SETD3, SF3A1, SGCE, SGSH, SGTB, SH3YL1, SHARPIN, SHE, SHOX2, SHPK, SIAE, SIRT3, SKA2, SKA3, SKIC3, SLC20A2, SLC25A11, SLC25A32, SLC25A40, SLC39A6, SLC5A6, SLC7A6OS, SMC1A, SMC1B, SMC6, SMG5, SMG6, SMIM7, SMPD4, SMYD4, SNCB, SNRNP40, SNRPD2, SNU13, SNW1, SNX5, SPART, SPRING1, SPSB3, SREK1IP1, SRPRA, SRSF2, SRSF9, ST13, ST7L, STK32C, STRN3, STRN4, STX10, STYXL1, SUGP1, SUGP2, SUPT7L, SURF4, SYMPK, TADA3, TAF1D, TAF5L, TAP1, TATDN1, TAX1BP3, TBC1D16, TBCK, TCP1, TDP2, TEPSIN, TEX14, TEX28, TFB2M, TFPT, THAP10, THAP4, THAP5, THAP8, THBS3, THOC7, THYN1, TIGD1, TIGD4, TIGD6, TIGD7, TIMM17B, TIMM8B, TIMM9, TK1, TLN1, TM2D2, TMED5, TMED8, TMEM116, TMEM127, TMEM129, TMEM143, TMEM167A, TMEM176B, TMEM186, TMEM203, TMEM205, TMEM217, TMEM234, TMEM258, TMEM53, TMEM59, TMEM68, TMEM87A, TOMM70, TOP3A, TPGS2, TPMT, TPR, TRADD, TRAK2, TRAPPC1, TRAPPC2, TRAPPC6A, TRIAP1, TRIP12, TRMT10A, TRMT112, TRMT1L, TRMT2A, TRMT5, TRMT6, TRPT1, TRUB2, TSC1, TSLIG1, TSPAN19, TSR1, TSR3, TSSK6, TST, TSTD2, TTC13, TUBD1, TUBE1, TUFM, TXNDC16, TXNDC9, TXNL4B, TXNRD2, TYW5, U2AF1L4, UBE2D3, UBE2O, UBXN11, UCHL5, UFD1, URB1, USP37, VCF1, VCPIP1, VIPAS39, VMA22, VPS29, VPS35, VPS52, VPS9D1, VRK3, WARS1, WASF1, WASHC5, WBP11, WDHD1, WDPCP, WDR12, WDR27, WDR46, WDR53, WDR77, WDR87, WFDC3, XAB2, XPC, XRRA1, YARS1, YIPF2, YIPF3, YRDC, YY1AP1, ZBTB25, ZBTB4, ZCRB1, ZDHHC3, ZDHHC6, ZFC3H1, ZGRF1, ZMAT5, ZMYND12, ZNF142, ZNF214, ZNF41, ZNF436, ZNF490, ZNF571, ZNF597, ZNF721, ZNF829, ZSWIM7

Column: pone.0078896.s008.xls-Human_9606-G_symbol_1
Caption: **Table S1**  Information on Human DPGs.(XLS)  Click here for additional data file
Genes (837): AANAT, AASDHPPT, ABCD1, ABCE1, ABCG8, ABHD13, ABHD18, ABITRAM, ACAD10, ACAD8, ACADSB, ACADVL, ACO2, ACOT13, ACP1, ADAM9, ADK, ADPRM, AFF1, AFG2A, AFMID, AHSA1, AIMP1, AIMP2, AMDHD1, ANAPC11, ANAPC16, ANKIB1, ANKRD34A, ANKRD49, ANKZF1, ANLN, AP3S1, AP4M1, AP4S1, APAF1, APEX1, APLF, ARFIP1, ARIH2, ARL6IP6, ARMC6, ARMH1, ARPC4-TTLL3, ARSK, ARV1, ASB7, ATF5, ATG13, ATG4A, ATG4B, ATM, ATP5F1C, ATP5PB, ATP6V1A, ATRAID, ATXN7, B3GALT6, BAALC, BAG4, BANF1, BBOF1, BBS4, BCKDHA, BCL2L12, BCS1L, BEND6, BHMT2, BIVM, BKGD, BLOC1S3, BLZF1, BORA, BORCS5, BRCC3, BROX, BTD, BUD23, BUD31, BYSL, BZW2, C12orf60, C14orf119, C16orf86, C17orf100, C19orf44, C1orf122, C1orf54, C2CD2L, C4orf33, C5orf22, C6orf120, C8G, C9orf43, C9orf85, CALM3, CAMKMT, CAPZA1, CAPZA3, CARF, CATSPERD, CBX3, CBY1, CC2D1A, CCDC137, CCDC157, CCDC159, CCDC18, CCDC40, CCNK, CCS, CCT5, CCT6A, CD52, CDC123, CDC40, CDC45, CDCA2, CDK2, CDKN2C, CDS2, CENPN, CENPO, CENPP, CENPQ, CEP57, CEP57L1, CEP63, CEP95, CEPT1, CES2, CFAP57, CHCHD7, CHN2, CHTF18, CIAO1, CISD2, CLCN6, CNOT9, CNST, CNTD1, CNTNAP1, CNTROB, COA8, COL4A2, COL4A3, COMT, COQ4, COQ6, COQ9, COX4I1, CPSF2, CPSF3, CPTP, CREB3, CRELD2, CRIPT, CSAG1, CSNK2B, CSTF1, CTNS, CTSA, CTU2, CUL4A, CUTC, CWC27, CXorf58, CYB561D2, CYB5D1, DAP3, DARS2, DBF4, DBI, DCAF13, DCAF17, DCAF6, DCLRE1B, DCPH1, DCST1, DDX42, DDX49, DFFB, DGKE, DHRS4, DHX38, DMRTC2, DNAAF1, DNAAF6, DNAAF8, DNAI1, DNAJB9, DNAJC24, DNTTIP1, DOK1, DRAP1, DTL, DTX3L, DUOX1, DUOXA2, DUS2, DYNLL1, EAF1, EAF2, ECE2, EEF1AKMT3, EEF1B2, EFCAB7, EHMT1, EIF2A, EIF2S1, EIF3I, EIF4E1B, EIF4E2, EIF5B, ELMOD3, ELP2, ELP4, ELP5, EMC10, EMC6, EME1, EME2, ENOPH1, ENY2, ERMARD, ERP29, ETFDH, ETFRF1, EWSR1, EXOC3, EXOSC7, FAAP24, FAHD1, FAM133A, FAM149B1, FAM162A, FAM187A, FAM216A, FAM217B, FAM229B, FAM53C, FANCM, FASTKD2, FBXL15, FBXL8, FBXO36, FBXO44, FBXO45, FEN1, FGF21, FGFR1OP2, FIG4, FIRRM, FKBP10, FKRP, FOXA3, FOXL2NB, FOXRED1, FPGT, FTO, GABPA, GANC, GATC, GEN1, GFI1B, GID4, GMPR2, GNPAT, GNPTG, GOLT1B, GPALPP1, GPATCH11, GPN1, GPR137, GPR137C, GPS1, GRK4, GSTCD, GSTZ1, GTF2E1, GTF2H1, GTF2H3, GTF2H5, GTF3C4, H2AC11, H2AC12, H2AC13, H2AC20, H2AC6, H2AC8, H2BC1, H2BC14, H2BC15, H2BC17, H2BC26, H2BW2, HADHB, HAGHL, HARS2, HAUS1, HAUS2, HCST, HEXD, HGS, HIGD2A, HMGXB3, HMMR, HNRNPH2, HNRNPH3, HOOK3, HS2ST1, HSCB, HSD11B1L, HSPA14, HSPA1A, HSPE1, HTRA2, HYPK, IBA57, IER2, IFI27L1, IFT122, IGHMBP2, IK, IL17RB, ILK, IMP4, INHA, INO80E, INVS, IQCH, IRAK4, ISCA2, ITPKC, ITSN1, IZUMO4, JKAMP, KATNIP, KCTD2, KCTD20, KDM1B, KHNYN, KIAA0586, KIAA1328, KIAA1958, KIF15, KIF1C, KIF20A, KIF4A, KLC4, KLHDC3, KLHL18, KNTC1, LARP7, LDAF1, LIAS, LIN52, LNP1, LRRC27, LRRC36, LRRC42, LRRC45, LRRC46, LRRC49, LRRC61, LRRC8A, LRRIQ1, LRSAM1, LRTOMT, LRWD1, LSM3, LTB4R2, LYRM1, LYSET, MAD2L1BP, MAF1, MAPDA, MAPKAPK3, MAU2, MCM4, MCM8, MDH1, MDH2, MED29, METTL15, METTL23, METTL25, METTL25B, MFAP3, MFSD11, MGAT2, MGME1, MIER1, MIS12, MLH1, MMACHC, MOCS3, MORN2, MORN5, MOSPD2, MPHOSPH10, MPST, MRM3, MRPL18, MRPL32, MRPL37, MRPL40, MRPL41, MRPL49, MRPL54, MRPL57, MRPS11, MRPS12, MRPS18B, MRPS18C, MRPS2, MRPS7, MRRF, MRTO4, MSH3, MTBP, MTNAP1, MTREX, MTRR, MTTP, MTX1, MVK, MZT2B, NAA60, NAGS, NCAPD2, NCAPG, NCAPH2, NCBP1, NCDN, NCSTN, NDC80, NDE1, NDOR1, NDUFA1, NDUFA13, NDUFA9, NDUFAF2, NDUFAF7, NDUFAF8, NDUFB3, NDUFB5, NDUFB9, NDUFS2, NDUFV1, NEK11, NFKBIL1, NFYA, NHLRC2, NHLRC3, NIF3L1, NIP7, NKAPD1, NLN, NLRP14, NLRP2, NLRP4, NMNAT1, NMT1, NOC4L, NOP9, NOXA1, NR1H3, NSA2, NSDHL, NSMCE2, NSUN3, NUBP2, NUDT1, NUDT22, NUP188, NUSAP1, NUTM1, ODR4, OFD1, OGFOD1, OGFOD2, OPRL1, ORC3, ORC6, ORMDL2, OSTF1, PACRG, PAICS, PAK1IP1, PARD6A, PARP3, PCK2, PCNT, PDCD11, PDE3B, PDHX, PEG10, PET100, PEX11B, PEX13, PEX3, PFDN6, PGAP2, PGBD4, PHF7, PHKB, PHOSPHO2, PIBF1, PIGG, PIGW, PIGX, PJVK, PLD3, PMM2, PMPCA, PNKD, PNRC2, POFUT1, POLK, POLR1C, POLR1D, POLR2A, POLR2F, POLR3F, POP1, PPCS, PPFIA3, PPHLN1, PPIP5K2, PPME1, PPP1R7, PQBP1, PRCD, PRDX5, PRELID1, PRIMPOL, PRKCSH, PRMT7, PRORP, PRPF31, PRPF38A, PRPF4, PRR11, PRR19, PRR3, PRRG2, PRUNE1, PSENEN, PSMB9, PSMC5, PSMD13, PSMG2, PTCD2, PTCD3, PTDSS1, PTEN, PTPA, PUSL1, QPCTL, QRSL1, QTRT2, RAB22A, RAD51AP1, RAD51C, RAD9B, RANBP1, RASSF7, RBBP4, RBM10, RBM48, RBM7, RDH10, REEP6, RELCH, RELL2, RER1, RETREG2, RFXANK, RGL1, RGP1, RGS9BP, RHNO1, RHOQ, RIBC1, RIBC2, RIOK1, RITA1, RMI1, RNF115, RNF123, RNF167, RNF20, RNF214, RNF31, RNF32, RNF40, RNF5, RNFT2, RO60, ROM1, ROMO1, RPA1, RPAIN, RPAP2, RPL7A, RPN2, RPP38, RPS18, RPS27A, RPS28, RPS6KB1, RRP1B, RSRC1, RUNDC1, RUVBL2, RWDD2A, S100A1, S100PBP, SAFB, SAGE1, SAMD15, SAXO2, SCNM1, SCRN3, SCYL2, SDHA, SDHD, SEC61B, SENP8, SERPINI1, SF3A2, SF3B3, SFXN2, SFXN3, SGK3, SGSM2, SH2B1, SH3BGRL, SHOC2, SIPA1L3, SIRAL1, SKIC2, SKP2, SLC25A25, SLC25A27, SLC26A11, SLC31A1, SLC35A4, SLC35A5, SLC38A12, SLC38A6, SLC39A7, SLC39A9, SLC49A4, SLC4A1AP, SLC52A2, SLC66A1, SLC9D1, SLF1, SLIRP, SLX1A, SLX1B, SLX9, SMC4, SMCR8, SMIM19, SMPD2, SNAP47, SNRNP25, SNRPA, SNRPD3, SNX17, SNX25, SNX33, SOCS4, SON, SOWAHC, SPA17, SPACA9, SPATA1, SPATA17, SPATA33, SPCS1, SPCS2, SPPL2B, SPRTN, SPTBN4, SRD5A1, SRR, SRSF11, SS18L2, SSNA1, STAG3, STK16, STK36, STKLD1, STRADB, STXBP4, SUGCT, SUPT6H, SWI5, SWT1, SYNGR4, TACC3, TADA2B, TAS1R1, TATDN3, TBC1D17, TBC1D22B, TBCB, TCEANC2, TCF19, TCTA, TDRD10, TECPR2, TEN1, TGS1, THAP2, THAP6, THNSL1, THOC6, TIMM10B, TIMM21, TIMM29, TKFC, TKTL1, TMA7, TMEM138, TMEM169, TMEM175, TMEM176A, TMEM198, TMEM38A, TMEM43, TMEM63B, TMEM69, TMEM79, TMEM80, TMEM8B, TMTC3, TMUB2, TNFAIP1, TNFRSF12A, TOE1, TOX4, TRAPPC11, TRAPPC2L, TRAPPC4, TRIM46, TRIP13, TRMT13, TRMT44, TSACC, TSC2, TSEN34, TSEN54, TSNAXIP1, TSPAN32, TTC19, TTC21A, TTC3, TTC31, TTC9C, TTLL5, TTLL9, TUBG1, TXNDC17, TYMS, TYW3, UBE3B, UBFD1, UBN1, UBR7, UBTD1, UBXN2A, UNC50, UQCR10, UQCRH, UQCRQ, URB2, UROD, USP20, USP35, USP5, UTP15, UTP18, UTP23, UTP4, VEZT, VPS16, VPS26B, VPS37A, VTI1A, WDR20, WDR25, WDR3, WDR37, WDR62, WDR83, WDR93, WHR1, WRN, WWC2, XKR9, XPNPEP3, XRCC4, XRCC6, ZBTB1, ZBTB49, ZC3H18, ZCCHC17, ZCWPW2, ZDHHC16, ZFP91, ZFPL1, ZGPAT, ZMYND15, ZNF189, ZNF22, ZNF276, ZNF408, ZNF473, ZNF524, ZNF540, ZNF568, ZNF576, ZNF664, ZNF740, ZNF75A, ZNF791, ZNF830, ZNF860, ZNHIT1, ZSWIM3, ZSWIM9, ZWILCH
